Paper: PMC9784508
Source: Rummagene, which extracts columns of genes from supplementary tables. Genes are given as human symbols even where the study used another organism, and not in the table's order.

Column: vaccines-10-02001.nxml--Cytokine
Caption: σ, median and inter quartile range values are listed for all investigated cytokines in **Table 1**  Comparison of the cytokine concentrations excreted in human breastmilk as found in the literature with the reference values of the test kit and the range of concentrations, mean concentration, standard deviation and median obtained in the present studyIFN-γIL-1βIL-5IL-6IL-10TNFGM-CSFIFN-βIL-2IP-10
Genes (6): CXCL10, IL10, IL2, IL5, IL6, TNF
